Paper: PMC9748370 (part 1 of 2)
Source: Rummagene, which extracts columns of genes from supplementary tables. Genes are given as human symbols even where the study used another organism, and not in the table's order.

Column: Table_11.XLSX-blue-Unnamed_2
Caption: in the blue, brown, green, pink, salmon, tan, and turquoise bTB-specific non-preserved modules, respectively (**Supplementary Table S11**)  Click here for additional data file
Genes (22): ARID3A, CCDC124, CNBP, CSRNP2, EHF, ETS2, FOXP4, HES2, HMGA1, IRF7, LRRFIP2, MAFG, MEIS2, MSC, PIAS3, RFX2, SRF, THAP4, ZMIZ1, ZNF382, ZNF414, ZNF444

Column: Table_11.XLSX-brown-Unnamed_2
Caption: in the blue, brown, green, pink, salmon, tan, and turquoise bTB-specific non-preserved modules, respectively (**Supplementary Table S11**)  Click here for additional data file
Genes (12): BHLHE40, CREM, DNAJC1, FOSL2, MEF2D, PPARD, STAT1, TBX2, TEAD3, THRA, TWIST1, XBP1

Column: Table_11.XLSX-cyan-Unnamed_2
Caption: in the blue, brown, green, pink, salmon, tan, and turquoise bTB-specific non-preserved modules, respectively (**Supplementary Table S11**)  Click here for additional data file
Genes (7): NFYA, RARG, TSC22D3, ZBTB48, ZBTB7B, ZNF16, ZXDC

Column: Table_11.XLSX-green-Unnamed_2
Caption: in the blue, brown, green, pink, salmon, tan, and turquoise bTB-specific non-preserved modules, respectively (**Supplementary Table S11**)  Click here for additional data file
Genes (8): DZIP1, ETS1, GATA3, HOPX, ID2, IKZF3, SATB1, TBX21

Column: Table_11.XLSX-magenta-Unnamed_2
Caption: in the blue, brown, green, pink, salmon, tan, and turquoise bTB-specific non-preserved modules, respectively (**Supplementary Table S11**)  Click here for additional data file
Genes (15): ARNT, BBX, CREB3L2, CREBRF, CUX1, IKZF1, NR2C2, PPARA, RERE, RFX7, SMARCC1, TCF12, ZHX3, ZNF432, ZNF512B

Column: Table_11.XLSX-pink-Unnamed_2
Caption: in the blue, brown, green, pink, salmon, tan, and turquoise bTB-specific non-preserved modules, respectively (**Supplementary Table S11**)  Click here for additional data file
Genes (26): AEBP2, ARID5A, ATF3, BLZF1, FOSB, FOSL1, GMEB1, GZF1, HIF1A, IRF1, JUNB, KLF5, MAFF, NR4A1, PLAGL2, PLEK, PRDM1, PRDM4, SIX5, SNAI1, YEATS4, ZBTB17, ZBTB49, ZNF304, ZNF317, ZNF705A

Column: Table_11.XLSX-red-Unnamed_2
Caption: in the blue, brown, green, pink, salmon, tan, and turquoise bTB-specific non-preserved modules, respectively (**Supplementary Table S11**)  Click here for additional data file
Genes (14): ADNP, GTF2I, HOXB4, ID3, NFXL1, PREB, SMAD6, THAP5, ZFP2, ZNF181, ZNF286A, ZNF32, ZNF512, ZNF572

Column: Table_11.XLSX-salmon-Unnamed_2
Caption: in the blue, brown, green, pink, salmon, tan, and turquoise bTB-specific non-preserved modules, respectively (**Supplementary Table S11**)  Click here for additional data file
Genes (6): ETV3L, NR1H3, RELB, TFE3, ZFP36, ZNF276

Column: Table_11.XLSX-tan-Unnamed_2
Caption: in the blue, brown, green, pink, salmon, tan, and turquoise bTB-specific non-preserved modules, respectively (**Supplementary Table S11**)  Click here for additional data file
Genes (14): BATF3, BRD2, ESRRA, GPBP1, NFKB1, NFKB2, PKNOX1, STAT6, ZNF207, ZNF263, ZNF274, ZNF326, ZNF341, ZNF513

Column: Table_11.XLSX-turquoise-Unnamed_2
Caption: in the blue, brown, green, pink, salmon, tan, and turquoise bTB-specific non-preserved modules, respectively (**Supplementary Table S11**)  Click here for additional data file
Genes (29): CEBPG, DBP, ETV6, FOXO4, HESX1, IRF2, IRF8, KLF3, MAF, MAF1, MXD4, PATZ1, PBX3, PPARG, SLC2A4RG, SPIC, SREBF1, THRB, XPA, YBX1, ZBTB33, ZBTB47, ZBTB5, ZC2HC1A, ZNF362, ZNF394, ZNF45, ZNF667, ZNF706

Column: Table_11.XLSX-yellow-Unnamed_2
Caption: in the blue, brown, green, pink, salmon, tan, and turquoise bTB-specific non-preserved modules, respectively (**Supplementary Table S11**)  Click here for additional data file
Genes (35): AFF1, AFF4, ARID2, ATF6, BACH1, CLOCK, E2F3, ELK4, ETV3, FOXK1, FOXN2, GCFC2, HIVEP1, KLF7, LCOR, MIER3, MTF1, MXD1, MYEF2, MYSM1, NR2C1, POU2F1, PRDM2, REL, TAX1BP1, TFAM, TMF1, ZBTB10, ZBTB39, ZBTB43, ZFX, ZNF24, ZNF318, ZNF507, ZNF518A

Column: Table_8.XLSX-lightgreen-Unnamed_19
Caption: from the results of the functional enrichment analysis of non-preserved modules is presented in **Supplementary Table S8**  Click here for additional data file
Genes (33): ATP6AP2, B3GNT2, CNDP2, CYTH2, DECR2, GABARAPL1, GGPS1, GMPS, GNA12, GSDMD, GTF2B, IL10RA, IRF5, IRF9, KYAT1, LLGL1, LYZ, NOTCH4, PCGF1, PDE1B, PIM1, PLPP3, POMT2, PPP3CC, PSMF1, PTGER4, RCL1, RIGI, SARS2, SIRT1, TPCN2, UBE2K, UBXN4

Column: Table_10.XLSX-blue-Unnamed_2
Caption: AnimalTFDB3.0 database, and a total of 491 TFs were identified in all non-preserved modules (**Supplementary Table S10**)  Click here for additional data file
Genes (65): ARID3A, CCDC124, CDIP1, CNBP, CSRNP2, E2F6, EGR1, EHF, ERF, ETS2, FOXP4, FOXS1, GMEB2, HES2, HLX, HMGA1, IKZF4, IRF7, KLF16, LRRFIP2, MAFG, MEIS2, MSC, MZF1, NFE2, NFYB, NR4A3, PARP12, PHB1, PHTF1, PIAS3, PIAS4, PLSCR2, RARA, RELA, RFX2, RORA, RXRB, SMAD1, SMAD7, SRF, SUB1, TCF7L2, TGIF1, THAP1, THAP4, THAP6, THYN1, TSHZ1, VDR, ZBTB18, ZBTB22, ZMIZ1, ZNF205, ZNF296, ZNF335, ZNF382, ZNF414, ZNF419, ZNF444, ZNF503, ZNF653, ZNF746, ZNF777, ZNF787

Column: Table_10.XLSX-brown-Unnamed_2
Caption: AnimalTFDB3.0 database, and a total of 491 TFs were identified in all non-preserved modules (**Supplementary Table S10**)  Click here for additional data file
Genes (31): ARID3B, ATF5, BHLHE40, CBFB, CREM, DNAJC1, EGR2, EGR3, FOSL2, FOXF1, FOXJ2, GRHL1, MEF2D, MXI1, NFE2L1, PPARD, ST18, STAT1, TBX2, TCF4, TEAD3, THRA, TWIST1, XBP1, ZBTB46, ZBTB7A, ZNF316, ZNF516, ZNF618, ZNF668, ZNF774

Column: Table_10.XLSX-cyan-Unnamed_2
Caption: AnimalTFDB3.0 database, and a total of 491 TFs were identified in all non-preserved modules (**Supplementary Table S10**)  Click here for additional data file
Genes (19): CEBPE, CREB3, DNAJC2, HSF1, JUN, NFYA, PURA, RARG, SOX15, THAP9, TSC22D1, TSC22D3, ZBTB48, ZBTB7B, ZNF16, ZNF436, ZNF691, ZNF697, ZXDC

Column: Table_10.XLSX-darkred-Unnamed_2
Caption: AnimalTFDB3.0 database, and a total of 491 TFs were identified in all non-preserved modules (**Supplementary Table S10**)  Click here for additional data file
Genes (6): NCOA1, SFPQ, STAT5A, TFEC, TRPS1, ZMIZ2

Column: Table_10.XLSX-green-Unnamed_2
Caption: AnimalTFDB3.0 database, and a total of 491 TFs were identified in all non-preserved modules (**Supplementary Table S10**)  Click here for additional data file
Genes (22): AHR, APOL3, BATF2, CREB3L1, DZIP1, ETS1, GATA3, HOPX, ID2, IKZF3, MEF2C, MYB, NFATC1, PAX8, SATB1, SOX13, TBX21, TCF7, TP73, TULP4, ZNF575, ZNF684

Column: Table_10.XLSX-lightgreen-Unnamed_2
Caption: AnimalTFDB3.0 database, and a total of 491 TFs were identified in all non-preserved modules (**Supplementary Table S10**)  Click here for additional data file
Genes (8): BHLHE41, IRF5, IRF9, TEF, ZBTB8A, ZNF3, ZNF420, ZNF628

Column: Table_10.XLSX-magenta-Unnamed_2
Caption: AnimalTFDB3.0 database, and a total of 491 TFs were identified in all non-preserved modules (**Supplementary Table S10**)  Click here for additional data file
Genes (33): ARID1B, ARNT, ATF2, BAZ2B, BBX, BNC2, CREB3L2, CREBRF, CUX1, FOXN3, GATAD1, GATAD2B, IKZF1, KLF12, MLXIP, NR1D2, NR2C2, PPARA, RERE, RFX7, SMARCC1, STAT5B, TCF12, TET2, ZBTB40, ZFHX3, ZHX3, ZNF248, ZNF345, ZNF432, ZNF512B, ZNF570, ZNF644

Column: Table_10.XLSX-pink-Unnamed_2
Caption: AnimalTFDB3.0 database, and a total of 491 TFs were identified in all non-preserved modules (**Supplementary Table S10**)  Click here for additional data file
Genes (39): AEBP2, ARID5A, ATF3, BLZF1, CDC5L, CSRNP1, EBF1, FOSB, FOSL1, GMEB1, GZF1, HIF1A, HOXB7, HSF2, IRF1, JUNB, KLF10, KLF5, MAFF, MIER1, MITF, NR4A1, NR4A2, PLAGL2, PLEK, PRDM1, PRDM4, SIX5, SNAI1, YEATS4, ZBTB17, ZBTB2, ZBTB37, ZBTB49, ZNF304, ZNF317, ZNF641, ZNF705A, ZNFX1

Column: Table_10.XLSX-purple-Unnamed_2
Caption: AnimalTFDB3.0 database, and a total of 491 TFs were identified in all non-preserved modules (**Supplementary Table S10**)  Click here for additional data file
Genes (6): NFYC, NR2F2, SPI1, ZNF18, ZNF75D, ZNF771

Column: Table_10.XLSX-red-Unnamed_2
Caption: AnimalTFDB3.0 database, and a total of 491 TFs were identified in all non-preserved modules (**Supplementary Table S10**)  Click here for additional data file
Genes (47): ADNP, AHCTF1, AKNA, ARID1A, CAPN15, CSDE1, DMTF1, FOXK2, GTF2I, HOXB4, ID3, MBD4, MYNN, NFXL1, PLAGL1, PMS1, PREB, SETDB1, SMAD6, TERF2, THAP3, THAP5, TTF1, WDHD1, ZFHX2, ZFP2, ZFP62, ZFP69, ZNF10, ZNF146, ZNF181, ZNF182, ZNF202, ZNF239, ZNF286A, ZNF32, ZNF329, ZNF473, ZNF512, ZNF572, ZNF623, ZNF672, ZNF674, ZNF770, ZNF789, ZNF862, ZSCAN20

Column: Table_10.XLSX-salmon-Unnamed_2
Caption: AnimalTFDB3.0 database, and a total of 491 TFs were identified in all non-preserved modules (**Supplementary Table S10**)  Click here for additional data file
Genes (11): BCL6, ETV3L, ETV5, NFE2L2, NFE2L3, NR1H3, RELB, TFE3, ZFP36, ZNF276, ZNF438

Column: Table_10.XLSX-tan-Unnamed_2
Caption: AnimalTFDB3.0 database, and a total of 491 TFs were identified in all non-preserved modules (**Supplementary Table S10**)  Click here for additional data file
Genes (21): ATF4, BATF3, BRD2, ESRRA, GPBP1, MEIS3, MIER2, NFKB1, NFKB2, PKNOX1, STAT6, TOX4, ZNF207, ZNF263, ZNF274, ZNF326, ZNF341, ZNF384, ZNF410, ZNF513, ZNF566

Column: Table_10.XLSX-turquoise-Unnamed_2
Caption: AnimalTFDB3.0 database, and a total of 491 TFs were identified in all non-preserved modules (**Supplementary Table S10**)  Click here for additional data file
Genes (125): BATF, CAMTA2, CEBPG, CIZ1, CREB3L4, DBP, EBF4, ETV1, ETV6, FLI1, FOXO1, FOXO4, FOXP1, GFI1, GLMP, GTF2IRD1, HBP1, HESX1, HHEX, HINFP, HMGB2, IRF2, IRF3, IRF8, JDP2, KLF11, KLF15, KLF3, KLF4, L3MBTL3, LYL1, MAF, MAF1, MAFB, MAX, MNT, MXD4, NFATC2, NFATC3, NFIA, NR1D1, NR2F6, PATZ1, PBX3, PBX4, PIAS1, PPARG, RCOR3, REPIN1, RFX5, RFXANK, RUNX2, RXRA, SLC2A4RG, SMAD2, SP4, SPIC, SREBF1, SREBF2, STAT2, TFAP4, TFB1M, TFDP2, THAP8, THRB, TOX, TRERF1, TSC22D2, TSC22D4, UBTF, WIZ, XPA, YBX1, ZBED5, ZBTB1, ZBTB12, ZBTB14, ZBTB3, ZBTB33, ZBTB4, ZBTB47, ZBTB5, ZC2HC1A, ZFAT, ZFP1, ZFP36L1, ZFP36L2, ZFP64, ZNF132, ZNF133, ZNF140, ZNF174, ZNF180, ZNF184, ZNF19, ZNF235, ZNF25, ZNF277, ZNF300, ZNF350, ZNF362, ZNF383, ZNF394, ZNF395, ZNF397, ZNF45, ZNF467, ZNF48, ZNF511, ZNF555, ZNF574, ZNF613, ZNF652, ZNF667, ZNF687, ZNF688, ZNF689, ZNF706, ZNF710, ZNF711, ZNF784, ZNF786, ZSCAN16, ZSCAN2, ZSCAN26

Column: Table_10.XLSX-yellow-Unnamed_2
Caption: AnimalTFDB3.0 database, and a total of 491 TFs were identified in all non-preserved modules (**Supplementary Table S10**)  Click here for additional data file
Genes (58): AFF1, AFF4, ARID2, ATF6, BACH1, BCLAF1, CLOCK, E2F3, ELK3, ELK4, ETV3, FOXJ3, FOXK1, FOXN2, GCFC2, HIVEP1, HIVEP3, HMGXB4, IKZF5, KLF7, LCOR, LCORL, MIER3, MTF1, MXD1, MYEF2, MYSM1, NR2C1, POU2F1, PRDM10, PRDM2, RBPJ, REL, RUNX1, SETDB2, TAX1BP1, TFAM, TMF1, TULP3, ZBTB10, ZBTB21, ZBTB24, ZBTB39, ZBTB43, ZBTB44, ZEB1, ZFP28, ZFX, ZKSCAN8, ZNF24, ZNF280B, ZNF318, ZNF35, ZNF507, ZNF518A, ZNF614, ZNF629, ZNF827

Column: Table_9.XLSX-blue-Unnamed_2
Caption: 3,653 co-expressed hub genes were identified with kME ≥ 0.7 in all non-preserved modules (**Supplementary Table S9**)  Click here for additional data file
Genes (645): AATF, ABCF1, ABCF2, ACER3, ACSL6, ACTG1, ACTN1, ACTR3, ADAMTS7, ADRM1, ADSL, AFAP1, AGMAT, AGO2, AGPAT2, AGPAT4, AHSA1, AKIRIN1, AKIRIN2, ALAS1, ALDOA, ALYREF, AMPD2, ANKRD2, ANKRD54, ANXA2, ANXA5, AOC2, AP3S2, ARF4, ARF6, ARG2, ARHGEF16, ARID3A, ARL14EPL, ARL6IP4, ARL8A, ARPC2, ARPC5L, ASB6, ATG4B, ATG4D, ATOSB, ATP11B, ATP1A1, ATP5PF, ATP6V0B, ATP6V1D, ATP6V1E1, ATP6V1F, ATP6V1G1, B4GALT2, BAK1, BCAR1, BCL2A1, BCL2L11, BCL7B, BCLAF3, BLOC1S2, BMP1, BTF3L4, BTG1, BTG2, BUB3, BYSL, BZW2, CALM1, CAP1, CAPG, CAPN2, CARD19, CARS1, CATIP, CCDC124, CCDC80, CCL2, CCL24, CCL3, CCNC, CCNYL1, CCRL2, CCT2, CCT5, CCT6A, CCT8, CD44, CDC37L1, CDC42SE2, CDK2AP1, CEP76, CFAP206, CFB, CHCHD4, CHMP5, CHRNE, CHST3, CHUK, CLIC1, CLN3, CLN5, CLUH, CNBP, CNOT9, CNP, COPS3, COPS5, CORO1A, CORO1C, COX7A2, CRY2, CSF3, CSRNP2, CSTB, CTTN, CWF19L1, CXCL2, CXCL5, CXCL8, CYC1, CYP27B1, CYTH1, CYTH4, DAPK3, DARS1, DAZAP1, DCAF15, DCBLD1, DCTN3, DDA1, DDX39A, DDX39B, DDX47, DENND3, DESI1, DGCR8, DHDDS, DHRS1, DHX32, DIABLO, DIAPH1, DNAH7, DNAJA1, DNAJC25, DNM1L, DOCK6, DPH3, DPM1, DPP3, DPP9, DRAP1, DUSP16, DUSP6, DYNC1I1, DYNLRB1, EBNA1BP2, ECE1, ECE2, EHF, EIF1, EIF2S2, EIF3I, EIF4A1, EIF4E, EIF5A, ELN, EMC7, EMG1, EMP1, ENKUR, ENO1, ENO3, EPOP, EPS15L1, ETF1, ETS2, F3, FADD, FADS3, FAM177A1, FAM229A, FANCE, FASTKD4, FBL, FBRS, FBXO9, FBXW2, FERMT2, FGF1, FH, FICD, FLII, FLNB, FMNL1, FOXP4, FRMD8, FUS, FYRD1, GABRA1, GAL, GALE, GALNT6, GAPDH, GAS2L1, GBP5, GCLC, GDI1, GJB2, GLT1D1, GOT2, GPD2, GPR84, GRPEL1, GSK3A, GTF2E2, GYG2, HACD1, HARS1, HAUS1, HDDC2, HDGFL3, HECW2, HES2, HINT1, HMGA1, HMGN1, HNRNPA2B1, HNRNPD, HRH2, HTR7, HUS1, IDH3A, IER2, IFI30, IFI35, IFRD1, IFT20, IGFBP3, IGSF3, IGSF6, IKBKB, IL17B, IL18BP, IL1RAP, IL27, IL36A, IL36G, IL4R, IPO4, IRF7, ITGA5, ITPA, KATNB1, KCTD5, KLC2, KMO, KPNA1, LCAT, LDHA, LIF, LIG3, LIMK2, LMNA, LPAR3, LRP8, LRRC59, LRRC8A, LRRFIP2, LSG1, LTO1, LTV1, MAD2L2, MAFG, MAK16, MAP2K3, MAP2K4, MAPK1, MAPK11, MAPKAPK2, MAPKAPK3, MARCKSL1, MBD2, MCAT, MCEMP1, MCRS1, MED10, MED15, MEIS2, METTL1, METTL2A, MIDN, MKNK1, MLF2, MLLT11, MLST8, MMP14, MMP27, MORF4L2, MOV10, MPLKIP, MRPL17, MRPL21, MRPL30, MRPL32, MRPL35, MRPL39, MRPL40, MRPL52, MRPS16, MRPS18B, MSC, MST1R, MT1E, MT2A, MTFR1, MTHFD2L, MTMR2, MTX2, MYDGF, MYL12A, MYO19, MYO1G, N4BP3, NAA50, NAB1, NAP1L4, NAPA, NAPG, NCKAP1, NDRG1, NDUFA2, NDUFA5, NDUFA6, NDUFV2, NECAP1, NEDD4L, NEMP2, NEU1, NIBAN2, NIFK, NINJ1, NME1, NMI, NOC2L, NOL3, NOM1, NOP58, NOS2, NPLOC4, NQO2, NRAS, NSFL1C, NT5C, NTPCR, NUB1, NUBP1, NUDT2, NUMB, NUP188, NUP42, NUP93, ODAD4, ODC1, ODR4, OTUB1, PADI4, PAFAH1B1, PARP10, PCGF3, PDCD5, PDCL3, PDE8A, PDGFA, PES1, PFDN4, PFKL, PGAM1, PGAM5, PGK1, PGM3, PHC2, PHLDB1, PIAS3, PIGB, PIGH, PIGY, PIH1D1, PIM3, PINX1, PIP5K1A, PITPNA, PITPNB, PKM, PLAU, PLGRKT, PLP2, PNO1, PNP, POLDIP2, POLG, POLR2C, POLR3D, PPA1, PPM1F, PPME1, PPP1CC, PPP1R15A, PPP1R16A, PPP1R3F, PRDM8, PRDX5, PRELID1, PRELID3B, PRMT1, PSMA1, PSMA2, PSMA3, PSMA4, PSMA5, PSMA6, PSMA7, PSMB10, PSMB2, PSMB3, PSMB4, PSMB5, PSMB6, PSMB7, PSMC1, PSMC3, PSMC4, PSMC5, PSMD1, PSMD11, PSMD12, PSMD13, PSMD14, PSMD2, PSMD3, PSMD4, PSMD5, PSMD6, PSMD7, PSMD8, PSME1, PSME2, PSME3IP1, PSMG2, PSMG3, PSPC1, PTBP1, PTK2, PTOV1, PTPA, PTPMT1, PTPN2, PTPN9, PUS3, PWP1, PXN, QTRT2, RAB11A, RAB4B, RAB5IF, RABAC1, RALA, RAMAC, RBM19, RBM28, RBM3, RCHY1, REX1BD, RFX2, RGCC, RGP1, RHBDF1, RHEB, RHOBTB3, RMDN1, RMDN3, RMP64, RNASEH1, RNASEK, RNF126, RNF13, RNH1, RPGR, RPS19BP1, RUVBL1, S100A10, S100A12, S100A2, S100A8, S100A9, S100B, S100G, SAMD4B, SCARF1, SCNN1D, SDS, SEC13, SEC23B, SEC61G, SERPINB2, SERPINB8, SERPINE1, SERTAD1, SF3A2, SFMBT1, SFN, SH3PXD2B, SHFL, SIRT6, SLC11A1, SLC16A3, SLC16A6, SLC25A24, SLC25A3, SLC25A5, SLC2A1, SLC35A2, SLC39A8, SLC46A2, SLC4A2, SLC66A3, SMAGP, SMURF1, SNAPC1, SNAPC3, SNRPA1, SNRPB, SNRPD3, SNX10, SOCS1, SOCS3, SPA17, SPATS2L, SPG7, SPRYD3, SRA1, SRF, SRP19, SSBP1, STK3, STOML2, STXBP2, SUGT1, SURF6, SYCE2, SYDE1, SYMPK, TACC2, TAGLN2, TAMALIN, TAP1, TAP2, TBC1D30, TCIRG1, TCP1, TERF2IP, TFRC, TGM2, THAP4, TIGAR, TIMM17A, TIMM23, TIMM8B, TIPRL, TM4SF1, TMBIM4, TMEM158, TMEM222, TMEM243, TMEM65, TNFAIP8, TNFRSF6B, TNFSF15, TP53BP2, TPM3, TRAP1, TRAPPC2, TRIB3, TRIM27, TRIM38, TRNT1, TSFM, TSG101, TSPO, TSSC4, TTC19, TUBA1A, TUBA1B, TUBA1C, TUBB6, TUBE1, TUBGCP3, TXN, TXNL1, TXNL4A, U2AF1, UBA2, UBA3, UBE2A, UBE2B, UBE2E2, UBE2F, UBE2J2, UBE2M, UBE2N, UBQLN1, UCHL1, UFD1, UGDH, UNC13D, UPP1, UPRT, URB2, USB1, USP14, USP5, VASP, VBP1, VCP, VDAC2, VDAC3, VIM, VPS37C, WASL, WDR1, WDR4, WDR77, WDR83, XAF1, XPNPEP1, XTBD1, ZMIZ1, ZNF382, ZNF414, ZNF444, ZNF593, ZNF598, ZNF839, ZPBP, ZPR1, ZSWIM4, ZYX

Column: Table_9.XLSX-brwon-Unnamed_2
Caption: 3,653 co-expressed hub genes were identified with kME ≥ 0.7 in all non-preserved modules (**Supplementary Table S9**)  Click here for additional data file
Genes (336): A4GALT, AAGAB, ABCG1, ABHD2, ABTB2, ACKR3, ACP3, ACSL4, ADAM19, ADAM8, ADAMTSL4, ADGRE5, ADORA2B, AEN, AHDC1, AHI1, ALG9, ALS2CL, AMPD3, ANTXR2, AP2S1, ARAP3, ARHGAP6, ASAP2, ASS1, ATP1B1, ATP1B3, ATP2A2, AVIL, B3GALNT2, BACE2, BCL2, BCL2L1, BCL2L15, BCOR, BHLHE40, BTBD19, C1QTNF5, CA2, CACNA2D1, CALU, CASQ1, CAVIN3, CCBE1, CCDC50, CCDC88B, CCL22, CCN3, CCND1, CCND2, CCNJ, CCR1, CD38, CD69, CDC25A, CDC40, CDC42EP2, CDKN1A, CEP170B, CERS2, CFAP45, CGRRF1, CHSY1, CISH, CITED4, CKAP4, CLCN7, CLEC5A, CLIC4, CMAS, CRACR2A, CREM, CSF1, CSF2, CSF2RB, CTLA4, CTPS1, DBN1, DCBLD2, DCHS1, DCLRE1B, DCSTAMP, DGKD, DHRS7, DHRS9, DMWD, DNAI3, DNAJB11, DNAJB9, DNAJC1, DNAJC21, DOT1L, DSTN, DUSP5, EIF2S1, ENAH, ERCC8, ESYT2, ETHE1, EZR, FAM8A1, FAR2, FCAR, FLNA, FLT1, FMN1, FOSL2, FRMD4A, GGT5, GLIS3, GMPPB, GMPR, GNB5, GNE, GNL1, GPC1, GPN3, GPSM1, GRK6, GSDME, HBEGF, HEG1, HPCAL1, HSD3B7, HSPG2, HVCN1, IDO1, IGFBP6, IL13RA1, IL15RA, IL17REL, IL1RN, IL7R, ITGAD, ITGB1, ITGB3, ITGB8, ITPRIP, JAM2, KSR1, LASP1, LAT, LCP1, LDLRAD4, LGALS8, LIMK1, LMAN1, LPP, LRRC32, LTB4R, LTBP2, LVRN, MALT1, MAMLD1, MAN2A2, MAP3K20, MAP4K4, MAST2, MCOLN2, MCOLN3, MDM2, MEDAG, MEF2D, MICAL2, MICALL1, MICALL2, MMP1, MMP3, MMP9, MOB3A, MOCOS, MPC1, MPZL3, MT3, MYO1D, NACC2, NAV3, NCDN, NCLN, NDST1, NECTIN3, NHSL1, NID2, NKAIN1, NT5DC3, NUP160, NXPE4, OSBPL3, OSTC, OTUD7B, P2RX5, P4HA2, PAFAH2, PALM2AKAP2, PAM16, PARM1, PARVA, PDE9A, PDGFB, PDPN, PEX1, PI3, PIEZO1, PITPNM1, PITPNM2, PKIG, PLA2G4F, PLAUR, PLEKHG5, PLK3, PLXNA2, POLR3K, POMK, PPARD, PPP1R15B, PPP2R1B, PPP3R1, PROKR2, PTP4A1, PTPN22, PTPN7, PTPRD, PUDP, PYCR1, RABGGTA, RAET1G, RAI14, RAPGEF3, RASSF1, RAVER2, RBSN, RCAN1, RCN2, RELT, RGS10, RGS16, RHBDD2, RHOC, RNASEL, RNFT1, RRAS2, RTCB, RUSC2, SAA2, SACK1G, SACK1H, SCG2, SCG3, SCHIP1, SCLY, SDC1, SELENOK, SEMA3F, SEMA4C, SEPTIN5, SIK1, SINHCAF, SLAMF1, SLC12A4, SLC13A3, SLC20A2, SLC22A4, SLC28A3, SLC2A3, SLC35A1, SLC37A1, SLC38A1, SLC41A1, SLC44A1, SLC44A3, SLC6A8, SLC6A9, SLC7A11, SLCO4A1, SMOX, SMURF2, SNAP25, SNRPN, SNX11, SOCS2, SPRED2, SPRY1, SPRY4, SPSB1, SRC, ST6GAL1, STAT1, STXBP1, SWAP70, SYNJ2, SYT11, SYVN1, TANC2, TBC1D10C, TBKBP1, TBL2, TBX2, TCAF1, TCAF2, TEAD3, TGM1, TGM3, THRA, TIMM22, TJP2, TMEM209, TNFSF14, TNFSF4, TNS2, TPM4, TPST1, TRAF3IP2, TRAF4, TRAF5, TREM1, TREML2, TRIM8, TSPAN13, TTPAL, TUBB1, TWIST1, TXNDC5, TXNDC9, UAP1, UBALD2, UBXN2A, USO1, VCL, VLDLR, WEE1, WFS1, WWTR1, XBP1, YES1, YWHAZ, ZDHHC18

Column: Table_9.XLSX-cyan-Unnamed_2
Caption: 3,653 co-expressed hub genes were identified with kME ≥ 0.7 in all non-preserved modules (**Supplementary Table S9**)  Click here for additional data file
Genes (58): ACAP1, ANKRD40, BAG3, BANP, CAMSAP1, CANT1, CCDC137, CCND3, CLBA1, COA7, CTBP2, DEDD2, DPH2, FARSA, GFOD2, HGH1, HSPA1A, HSPA1L, HSPA4, KLHL18, KLHL20, LEO1, LLGL2, LUC7L3, MAP3K11, METTL3, NEK6, NFYA, OARD1, OMA1, PAQR4, PCYOX1L, PDCD7, PIGU, POLD4, PTEN, RAB40C, RARG, RBM14, RBM4, RDH13, RPP25L, RPRD1B, RPS6KA1, S100PBP, SCAF1, TMEM150B, TMUB2, TRIM11, TRIM52, TRMT2A, TSC22D3, WDR89, XRCC2, ZBTB48, ZBTB7B, ZNF16, ZXDC

Column: Table_9.XLSX-darkred-Unnamed_2
Caption: 3,653 co-expressed hub genes were identified with kME ≥ 0.7 in all non-preserved modules (**Supplementary Table S9**)  Click here for additional data file
Genes (24): AMD1, ARHGAP21, ATP13A3, CRBN, IL7, IRAK3, JAK2, KPNB1, MYO5A, NCOA1, NRP2, PACSIN2, PRKX, SH3BP5, SMTN, STAT5A, STAU2, TBC1D2B, TMEM164, TMEM268, TRPS1, USP33, YTHDC1, ZFR

Column: Table_9.XLSX-green-Unnamed_2
Caption: 3,653 co-expressed hub genes were identified with kME ≥ 0.7 in all non-preserved modules (**Supplementary Table S9**)  Click here for additional data file
Genes (140): ABCB1, ABHD8, ABLIM1, ADGRF5, ANGPT4, ANXA6, APOBEC3H, ARHGAP45, B3GALT2, B4GALT3, B4GAT1, BGN, BLK, CARD11, CASKIN2, CASS4, CCDC102A, CD180, CD2, CD247, CD276, CD3D, CD3E, CD3G, CD4, CD52, CD6, CD74, CD96, CFI, CHID1, CISD1, CLU, CRTAM, CTSW, CXCR6, CYFIP2, DPP4, DZIP1, EBPL, EI24, ENC1, ETS1, F2R, FAM234B, FASLG, GATA3, GCNT1, GEM, GIMAP4, GIMAP5, GIMAP7, GOLM1, GPR171, GPR35, HEXB, HK3, HOMER1, HOPX, ID2, IFNG, IKZF3, IL12RB1, IL16, IL21R, IL2RA, IL2RB, INPP4B, ITGA2, ITK, ITPR1, IVNS1ABP, KANK1, KCNAB2, KCTD20, LBH, LCK, LRATD2, LTB, LY6E, MAP4K1, MAST3, MATK, MFGE8, NES, NLRC3, NTN4, NUCB2, NUP210, OASL, OTUB2, PALM3, PARVB, PFKP, PIK3CD, PLEKHF1, PLXND1, PPP1R16B, PRF1, PRKCQ, PRSS23, QPCT, RAB27B, RADX, RFTN1, RGS3, RHOF, RINL, RIPOR2, SATB1, SEPTIN1, SERPINE2, SERPINI1, SH2D2A, SIT1, SKAP1, SLC41A2, SNTB1, SPOCK2, SPRY2, SRGAP3, SYTL2, TBX21, TESC, TIMP3, TIPE3, TLE5, TMCC3, TMEM120B, TNFRSF9, TRPV4, TSPAN12, TTC9, TUBA4A, UBASH3A, UBD, VASN, VWA8, WLS, ZAP70

Column: Table_9.XLSX-lightgreen-Unnamed_2
Caption: 3,653 co-expressed hub genes were identified with kME ≥ 0.7 in all non-preserved modules (**Supplementary Table S9**)  Click here for additional data file
Genes (33): AIFM2, BHLHE41, CNOT8, CRYZL1, CYTH2, DUSP2, EPSTI1, FAM3C, FBXL3, FBXO8, IFI44, IFIT5, ING3, INSIG1, IRF5, IRF9, KAT5, ORAI2, OSGIN2, PARN, PELI2, PNRC1, RAB27A, RCL1, RNF146, SIRT1, TOE1, UBXN4, VAC14, XKR8, YJU2, YPEL5, ZNF420
